Paper: PMC10997331
Gene lists read by software from the paper's tables and supplementary files (Rummagene). Names were converted to human gene symbols, whatever the organism studied; row order is not kept.

Column: elife-91729-supp1.xlsx-Supplementary_File_1d-gene
Genes (1325): NLGN4Y, NUDT4, TIMP3, ERGIC1, ANKRD1, JAG1, SLC44A5, RIPK2, ZMYND8, CYRIA, SACS, EXT1, P4HB, UGDH, COLEC12, PROCR, PCDH7, THY1, GAB1, EPRS1, GATA6, CDYL2, NRIP1, TNIK, KNTC1, CAPRIN2, SND1, HEG1, ETS1, HS6ST3, UHRF2, BMPER, MYOF, HMGA1, OSBPL3, LOXL2, PUM3, NFIB, FBN2, SRGAP1, ATP2B1, GLCE, MYH10, SUGCT, TMC1, HDLBP, IGFBP6, DPYSL2, POLQ, CCDC85A, PAPPA, PLPP3, ACE, PHGDH, NOTCH1, ARHGEF3, PTGS1, MDN1, VEGFC, CEP55, HHIP, BARD1, SERPINE2, DOCK2, TRIM37, GLIS3, CXCL6, DSTN, AFAP1, RIGI, TMCC3, CSE1L, RANBP17, WSB1, SELENOT, NTN4, BACH1, PALMD, SH3BP5, PRAG1, NCOA7, LAMA4, LRRC8C, NTM, XYLT1, COL27A1, KDR, KIF26B, ADAMTS12, BGN, TXNRD1, USP31, MPRIP, DEK, SLC7A1, NPPB, KIF14, KIF20B, ARSJ, FLI1, RFTN2, TPM1, AEBP1, NOTCH2, CAMK2D, ASPM, RERE, GXYLT2, ABCC9, C5orf46, PLEKHG1, XPOT, FBLN2, ASPH, TGFBR1, SLC16A7, HAS2, STIL, NREP, TLN1, LINC02798, COL6A1, DNAJC18, GRIK2, SLC10A7, PDLIM1, ENOX1, COL6A3, TMED9, RARB, PID1, ANTXR1, TNFAIP8, MYH9, TBC1D8, NRXN3, CMKLR2, NID1, RNF19A, SH2D4A, FOSL1, CMIP, OSMR, HDAC9, DOCK5, SUCNR1, CALD1, SULT1E1, RNF144B, MBNL2, WWTR1, ABCA1, TGFB2, ACSL4, EFEMP1, COL8A1, HSPG2, COL25A1, TPI1, PDE1A, APBB1IP, CHST15, PLOD2, GFPT1, RGS3, ADAMTS6, HAPLN1, HSP90AB1, ENOSF1, BRCA1, ITPKB, CD9, ATP11A, ELL2, ROR1, PDE5A, ARHGEF28, RBMS3, KALRN, DDX10, SYT14, NRG3, PALD1, IL33, PDE1C, BASP1, NME2, SULF2, EVA1C, KIF13B, PTPRE, DACH1, ABCG1, RRAS2, RNF121, MAPK10, CHN1, CELF2, MTCL1, TNS1, ADAM9, MYO6, ATP8B1, HLA-E, MID1, RFC3, EPB41L3, SASH1, PCDH9, ADK, PRIM2, CYTH3, FSTL1, TM4SF1, ENTPD1, IMMP2L, PI16, CD44, FGD6, KANK1, MELK, NGF, CA12, COL12A1, SULF1, ACVRL1, ARHGAP35, CDH13, CLSPN, SGIP1, IL6, SDK1, CDK14, CENPK, ABI3BP, VRK1, PDIA3, SNTB2, TLE4, C1QTNF1, CLMP, SHROOM4, THSD1, GPX8, FLRT2, PGF, WWOX, CXCL1, P4HA2, EDN1, ATP13A3, DIP2B, EMILIN2, ADD3, ACTA2, RHOBTB3, CDCA2, NUPR1, SYNE1, RCAN1, ARFGEF3, TRERF1, GFOD1, SNED1, FHIT, MCUB, ESAM, AUTS2, CROT, COL15A1, ROBO2, IARS1, CLTCL1, NHSL2, NBEA, KAZN, PHACTR1, LPAR1, FAM222B, ARMC9, SH3RF2, ERV3-1, WLS, LGALS3BP, CDH2, SNRK, IGFBP5, ODF2L, SHCBP1, SMAD7, PDE4B, DNMBP, PLIN2, SLC25A29, EEF2, STK38L, APLN, PRICKLE2, GSTCD, SHANK3, LDB2, SSH2, FHL1, TCERG1, MMP2, GAB2, AK4, CAP2, ADAMTS2, TUBB, ZDHHC13, FYN, TGM2, UCHL1, RUNX1T1, CAP1, CDC14B, HIF1A, MAP1B, DTNB, UTRN, ALDH1L2, TPST1, DPF3, MYEF2, PARD3B, NCAPG, LRIG3, TGFBI, CDKN2B, FRMD5, BRCA2, RRBP1, CD151, DCLK2, PARVB, EPHB4, ADAM12, KIF11, SLC16A1, CPQ, SHE, NFAT5, PIEZO2, RALA, PLCB1, DEPTOR, SYN3, PPP1R16B, PRCP, PIR, F2R, ZNF804A, SMC4, FLNA, PIK3CB, CERCAM, VPS13C, WDFY2, C1orf198, NAV1, ABLIM3, ZNF618, PDGFRA, NSD2, NUF2, MT-ND4L, PDE3A, CCN1, NDC1, SIPA1L3, LIMA1, TTLL5, BMPR2, PALM2AKAP2, CREB5, AMOTL1, NR3C1, PRRX1, RALGAPA2, PLXNA4, CHRM3, SRGAP2, EPS8, PTPRJ, VASH1, FST, TLN2, FAT4, SH2D3C, MN1, CTSC, KCNS3, RAPGEF1, SLC39A14, FRYL, JDP2, NFATC2, TNFRSF21, TPX2, ABCA9, KIAA1217, G2E3, IFI44L, COL5A3, APC, LIMS1, CFLAR, PPM1L, KIAA1755, MRC2, MT-ATP8, ARHGAP11B, MTHFD2, NOTCH3, ANK3, PLXDC2, RIN2, RBL1, ANTXR2, PKIA, ADTRP, PLA2G4A, NOCT, TRIO, TNFRSF10B, ECE1, IPO5, CPNE5, DOCK6, TRPS1, SNCAIP, DOCK7, AXL, RRM2, NPAS2, FGD5, ARID5B, MGST2, HES4, DKK3, AFDN, CD34, RESF1, PLA2R1, ARHGAP11A, ARHGAP18, GMDS, COL4A2, NCEH1, PTX3, PTPN13, ATP8A1, TCF12, CMTM7, UVRAG, ROBO1, PTPRM, DDAH1, PLSCR4, PLAGL1, PRKAR2B, UBASH3B, LRRFIP2, LAMC1, USP9Y, SLC16A3, PVR, FANCI, HMGA2, DNMT1, FAR2, EPB41L4A, MCTP2, DLGAP5, BMP2K, IGFBP3, EPHA5, ATF4, AHCYL2, ENO1, CEMIP, BCAR3, FOCAD, ARL15, MFGE8, MDFIC, NETO2, SEPTIN9, PRXL2A, SUPT3H, SMURF2, MMRN1, KCTD20, PDLIM2, ANXA11, NDRG4, NCAPG2, MTHFD1L, ESM1, BAZ2B, EMCN, PTCHD4, RASGRF2, TARS1, PDE10A, CREB3L2, POLA1, ZDHHC21, CYTH1, NUAK1, CDH5, C12orf75, ID4, CORO1C, ATP2B4, LRP1, KIF18A, GALNT2, MMP1, POSTN, ELN, DMD, EVI5, PRC1, TENT5A, STOM, SPATS2L, GPC1, ANK2, ERG, MOSMO, ROBO4, CEP128, ALPK2, TLE1, TIMP1, MSRB3, DAAM1, DOCK10, RPGR, TBC1D4, ITGA3, TXNDC5, TRAK1, MTHFD2L, NEDD4, DTL, LRRC8B, PRRG1, S100A4, EHD4, EIF1, CECR2, ZNF117, STK39, CEP83, FRMD3, MGAT4A, PGM3, RNF144A, CHPF, ITGA2, DTNA, FMNL2, KDELR2, CACNA1C, COL1A2, SEC14L1, EPB41L2, FKBP5, UACA, ANKRD28, GRIA3, EDIL3, GDPD5, SCFD2, CNTNAP3, TSPAN5, ATOSA, NR5A2, YARS1, FAM124B, TWIST2, SLC38A1, KIAA1549L, KCND2, ECSCR, TOP6BL, PREX2, PLPP1, KCNN3, SULT1B1, KLHL4, PTPRF, ACTN1, SPRED1, VCAN, MXRA7, CXCL8, BACE2, PLK2, BDNF, LAMA2, CHD7, TNS3, QSOX1, CHSY3, TNFAIP3, B4GALT5, ABLIM1, NEDD4L, LRMDA, NABP1, ARHGAP10, CTNNAL1, FKBP9, IRAK3, PPP4R4, NID2, COL5A1, PELI1, EBF1, CLEC14A, YPEL2, PCMTD1, MYL9, NEK7, MAGI1, DPYSL3, FILIP1, XKR6, NOTCH4, ADAM19, RAD51B, DOK5, COBLL1, SOD2, MGP, SAMD4A, IFI27, MOV10L1, ST6GALNAC3, PLCL1, EGFR, HTRA1, NCOA3, ITSN2, TNFSF10, PKP4, SH3PXD2A, ANO2, L3MBTL3, CLMB, AHNAK, TAGLN, GTSE1, CSF3, MYO1D, FUT8, PLA2G4C, ABCA6, CDK17, LPCAT2, MYCT1, IGFBP4, KLF12, LIMCH1, FGD4, S100A11, BST2, YAP1, ACTG1, MAPRE2, SSH1, GJA1, PDLIM3, DISC1, USP25, ANKRD36C, FAP, LDLRAD3, GLIPR1, NAALADL2, CTDSPL, TTC28, CCDC18, BUB1B, CENPP, DENND4A, ST8SIA6, AFF1, PARP14, LRBA, SMAD1, NAV2, INPP5D, BUB1, MEIS1, PDGFB, PTPN3, INSYN2B, PKIG, SRPX2, CCDC150, NCOR2, VWF, KCNMA1, GNG2, DKK2, LAMB1, ST6GAL1, FAM107B, BRIP1, GLI2, TPM4, CSMD2, SYT1, TEAD1, TBCD, TGFBR2, PKM, TNFRSF10D, BMP6, SH3RF1, TUSC3, MYO5C, RAI14, LGMN, KIF13A, MECOM, P4HA1, ARHGAP29, LOX, LMO7, KIF23, CCBE1, CLVS1, FANCA, OSBPL10, LIMK2, RUNX1, ERRFI1, DHRS3, ATAD5, ARHGAP31, CARD11, KCNQ5, PLOD1, IL6ST, F11R, CGNL1, DDR2, VEGFA, CENPI, FCHSD2, ADCY4, ZNF438, C1orf21, TMEM117, SLC4A4, RFX3, TNFRSF12A, PECAM1, GPHN, MB21D2, FBXO32, MYOCD, PDE7B, SOX7, CEP170, IFI44, GBE1, CDC14A, NALF1, KIRREL3, VCL, ARHGAP6, NAV3, XRCC4, LDHA, STEAP1B, PRKCH, FGF2, UTY, USP53, ACKR3, PDZRN3, DGKI, KITLG, DDX21, ADORA2B, NHS, AP2M1, SPRED2, ANXA6, TMEM178B, TACC1, ALDH1A1, SGO2, LAMB2, ERBB4, DENND5B, MEGF6, PAPSS2, MXRA8, ABTB3, EFNB2, P3H1, FLNC, SPOCK1, NR2F2, CENPF, CDK6, ECT2, ABCA8, RASGRP3, TANK, ARHGAP22, KLHL13, MCTP1, SLCO2A1, WDR43, DLG2, GAS2L3, TOX, CLDN11, MCAM, PHIP, SSR3, DOCK4, GRAMD2B, FAF1, SLC25A37, SLCO1C1, EXOC6B, FAM43A, GLIS1, ARHGAP28, STC2, NOP58, CFAP54, TTC7B, CRACD, CREB3L1, BMX, EFNA5, CALU, NEGR1, PDIA5, JARID2, GABBR2, FOXO1, SWAP70, TJP2, CNTNAP3B, TBC1D5, FBN1, MYO1B, GRK5, ABCC1, B4GALT6, ZNF462, PAPPA2, TEK, ENAH, MEF2C, CCDC91, PLD1, CACNG8, ITGB8, NAMPT, SYNJ2, ST3GAL6, EGFL7, FARP1, NES, TMPO, LMNB1, SH3TC1, ACVR1B, MFAP5, TENM3, RTTN, CDCP1, KCNG1, NR2F1, RPS6KA2, KNL1, SCN8A, WDHD1, CARD8, RABAC1, TNPO1, CABLES1, PLXNA2, ANXA1, SHC3, SIPA1L1, CKAP4, ACACA, TIMP2, FRMD4A, SKAP2, OXTR, YES1, DDX60L, COL5A2, GAPDH, KIF15, ACTR2, CLIP2, ITGA4, FRAS1, DEPP1, YIPF5, SLC8A1, RNF149, UNC5B, BCR, TCF7L1, SEMA3A, RIMKLB, STAB1, CFH, ELK3, MIS18BP1, EFEMP2, ITGA1, PDLIM5, DLC1, TRPC4, PRKDC, ZNF609, RASSF3, IGF2BP3, SRPX, VGLL3, PKD2, IL1R1, IL33R, BMP1, SP100, NXN, ANXA5, ADAMTSL1, RAPGEF5, UNC5C, TUBB6, BMP2, AR, KCTD16, TIE1, PBX1, ZNF521, RAB3IP, ATAD2, PRR11, SLC12A2, KLF9, PRKD1, PRKCE, NRP2, TOP2A, ITPR2, CD93, SLC1A5, CALCRL, ALDH1A3, SLIT2, FSTL3, THSD7A, ITGAV, PTGIS, FTH1, LIPG, ELMO1, CAMK1D, CTNNB1, TMEM163, PFKP, MACF1, MGLL, USP6NL, CDKAL1, MMS22L, ETV6, CCND1, TBC1D2B, DIAPH3, DGLUCY, BNC2, UIMC1, SLC35F2, MYO1E, EIF4G1, RNASE1, RFTN1, MTAP, PGK1, PCOLCE2, MAML3, PIK3R3, CD63, CD55, INHBA, OSGIN2, ITGA10, TRIM24, PGAP1, ETS2, SGCD, NLGN1, FN1, CCDC102B, LMBR1, FERMT2, SMC2, CD248, SH3D19, IGF2BP2, SEPTIN11, KANK3, MBOAT2, ZEB1, NDC80, PURA, XPO1, AKAP12, DBF4, SLC7A5, RGS4, RASSF8, FNIP2, ACTB, CKAP2L, KIF18B, STK32B, DOCK9, NCKAP5, AFG2A, SNCA, NRG1, MYRIP, NEXN, EPB41, CDH6, SCG5, MIPOL1, TPM2, CENPE, CXCR4, MAN2A1, LRCH1, THBS2, PRDM6, MTSS1, NRCAM, ATF6, RFLNA, JCAD, HSPA5, PRR16, TPK1, FRMD4B, LGR4, CCNY, PHACTR2, UST, PELI2, SMAD3, COL4A1, LRPPRC, TMEM200A, CYP1B1, RPS6KA5, MTUS1, DEPDC1B, COL13A1, GASK1B, RHOJ, SPARC, PLXND1, MAP3K5, TACC3, MKI67, GPC6, GCNT2, PTPRB, WNT5A, CLU, KIAA1671, COL6A2, SERPINE1, CNTN3, LMAN1, MMP16, NIBAN1, PRKG1, RBPMS, MAGI2, ARHGAP26, DSP, NT5E, VMP1, PDE4D, ARAP3, PARP8, RCN3, ANLN, CIT, RNF24, GEN1, SATB2, PKD1L1, ARF4, PDGFC, FAT1, SLC7A11, GNA14, SLC1A4, IGFBP7, SLCO3A1, LTBP1, TANC2, MET, CDH11, KRT18, SLC7A2, TSPAN9, MCC, MAP1A, ITGBL1, TMTC1, ADAMTS18, CRYAB, FABP5, NOX4, PKD1, STYK1, CAVIN1, PXDN, FRMD6, HECW2, TTLL7, TCF4, GRB10, RAPGEF4, CMSS1, CCN2, PIK3C2B, CSGALNACT1, PSAT1, CAB39, DIP2C, FARSB, ARHGAP24, ZEB2, RHOQ, PRICKLE1, STRBP, STAT1, PRKCA, CNNM2, PSD3, MARCHF3, PPIB, CNOT6L, SAMD12, MT2A, AMPH, NRP1, IGF2R, APP, CEP192, LEPR, GREM1, ANPEP, C1R, TCIM, CKAP5, DCBLD2, ISLR, ACER3, COL3A1, PARPBP, ENG, CIP2A, SERPINH1, SVIL, NCALD, LOXL3, HMCN1, B4GALT1, SAT1, EZH2, HELLS, DYSF, TNFRSF11B, EMP1, OXSR1, LCORL, GFPT2, SEMA5A, SHROOM2, KCNT2, PTPRK, BICC1, SEMA3C, PLEKHA5, ERCC6, AFAP1L1, PRR5L, ICA1, ABCC4, SPOCD1, COXFA4L2, RGS5, TENM2, SPATS2, ZFHX4, KIF21A, ITGA6, MAMDC2, ZDHHC14, CADPS2, NHSL1, COL1A1, SLIT3, CCDC80, ADGRL4, FKBP10, UBE2H, WNT5B, DPYD, ZNF608, EPHA4, ATP10A, GULP1, DPY19L1, ADAMTS9, NEK10, XAF1, SCLT1, ZFPM2, STARD13, THSD4, LRRC17, KLF7, CXCL12, UAP1, PPP1R13B, SETBP1, GRB14, ITSN1, CNKSR3, BCAT1, FAM241A, PREX1, KRT7, ALCAM, FMN2, SEC61A1, CAV1, GPR176, EXOC6, GALNT1, FLNB, TNFAIP6, ANXA3, SDC2, VEPH1, ABTB2, KCTD8, STAU2, TSPAN18, MYO5A, GPRC5A, EPDR1, NUSAP1, TSPAN14, BMPR1A, LOXL1, KIF4A, PTGS2, STAC, PDGFRB, ACSM3, PRNP, FNBP1L, TGFBR3, HERC1, LATS2, FRY, ANKRD50, GBP4, ADAMTS1, SORBS2, DYNC1I1, FMNL3, PALLD, EMILIN1, CD109, ID2, ZNF469, BMAL2, ATF5, MEIS2, RASA2, IL1B, SAMD3, NR3C2, MAST4, SHTN1, IL1RAPL1, CUX1, MIF, MICAL2, FLT1, ZBTB20, ITGA11, ARRB1, TNFSF4, DAPK1, CEBPD

Column: elife-91729-supp1.xlsx-Supplementary_File_1q-gene
Genes (44): CAMK1D, BACH1, DSP, BMP6, NGF, CDH13, COL6A3, COXFA4L2, S1PR5, HMGA2, CKAP2L, MLPH, PTGIS, PA2G4, HTRA1, LOXL1, TAGLN, NRIP1, SVIL, PRIM2, ISLR, ARHGEF26, SMAD3, ANGPTL4, DOCK6, MYO10, COL4A1, TNXB, CDKN2B, PID1, BMP1, EDNRA, STRA6, FOSL1, NAV1, PLEKHG1, LRP1, MTAP, SEMA5A, COL4A2, TXNDC5, SPAG9, CNNM2, PECAM1
